Gene lists read by software from the paper's tables and supplementary files (Rummagene). Names were converted to human gene symbols, whatever the organism studied; row order is not kept.

Genes (10): BCL2 CCR2 CD8B HNRNPL INPP5D PFKP PLD3 RFTN1 SLC2A1 STX1A
Column: v1.xml-Table_1-RMA

Genes (8): E2F4 IP6K1 KMT2A P2RX5 PRKACB RFTN1 SLC2A1 TMSB4X
Column: v1.xml-Table_1-BEER

Genes (9): CXCL3 KLHDC3 PBXIP1 PRKACB RFTN1 SEC31A SELP STX1A TMSB4X
Column: v1.xml-Table_1-Unnamed_4

Paper: PMC3529914
